Source: Rummagene, which extracts columns of genes from supplementary tables. Genes are given as human symbols even where the study used another organism, and not in the table's order.

Genes (7): ACKR2, CENPX, DIO2, DIO3, MAB21L3, UBA7, USE1
Column: fnhum-10-00094.nxml--Deaf_Subject
Caption: Table **1**  Background information of the 13 deaf subjects and 13 hearing subjectsD1D2D3D4D5D6D7D8D9D10D11D12D13

Paper: PMC4781852
